Source: Rummagene, which extracts columns of genes from supplementary tables. Genes are given as human symbols even where the study used another organism, and not in the table's order.

Genes (158): HMMR, CENPE, TBC1D9, PNN, CASP8, CDKN1A, LDLRAP1, MAP1B, TSEN2, AUNIP, RUVBL2, MAPK14, IFT27, U2AF1, CEP192, ROCK2, OGG1, NASP, ARL2BP, CNTROB, SART1, HASPIN, RENBP, MYH10, DNAH3, SMC3, NBEA, CCDC39, CHEK2, INPP5E, MAPK3, VHL, PIF1, NPHP3, DNAH1, PAQR3, PARP2, TOPBP1, KIF2A, SNAP91, PKP4, EDC4, MAK, LATS2, UBQLN4, TP53, UBE3A, TACC1, USF3, POLR3E, PPM1M, CEP43, HSPA1B, PCM1, KCNMA1, LZTFL1, PPP1R12A, SPRTN, HERC2, BCL2L1, ATR, DCTN3, NIN, GPRC5C, BBS9, POC1A, GTF2H4, CCNE1, TACC2, STAT3, CHEK1, CHPF, PTPN23, MEAF6, EDRF1, MBD4, CAPRIN2, KIF27, CEP131, AKAP9, RANBP1, AURKA, MPLKIP, MDM2, PRKDC, GPS1, PARP1, PAG1, PRPF8, PLS3, SUN2, PRKAG2, HBEGF, CCT8, CLASP1, PARP3, BRCA2, PLK1, CEP170, BLOC1S2, TMEM67, UQCC6, RANBP9, BRCA1, CEP128, PCARE, OSBPL1A, DNAAF19, CENPF, TNRC6B, DRD5, APEX1, MBD1, CEP63, ARHGAP1, APPL1, CDC26, ALS2, VCP, DYNC1I2, CEP95, HSPA8, DDAH1, CTBP1, POLL, SORBS1, LCOR, KIF20B, BARD1, CETN2, LATS1, PSMD1, SKP1, FRY, CUL1, POLN, ANKRD26, CEP97, SLBP, MCM3, IFT57, RNF19A, TSC1, TCOF1, MAP1A, SEMA7A, CROCC, SIGLEC6, KIF11, NUMA1, DLGAP5, MAD1L1, ALMS1, POTEG, ANAPC13, NR4A2, CEP83, INCENP
Column: EMBR-24-e56724-s002.docx-0-Gene_name
Caption: the identification of 159 genes linked to both processes (Figs 2A and EV2A; Table **EV1**)  Table EV1  Click here for additional data file

Genes (6): CNTRL, CEP128, NIN, ODF2, CEP170, NDEL1
Column: EMBR-24-e56724-s010.docx-0-Target_gene
Caption: siRNA duplexes were obtained from Sigma‐Aldrich or Dharmacon (Table **EV2**)  Table EV2  Click here for additional data file

Paper: PMC10561181
